Paper: PMC3089989
Source: Rummagene, which extracts columns of genes from supplementary tables. Genes are given as human symbols even where the study used another organism, and not in the table's order.

Column: fpsyt-02-00005.nxml--Unnamed_0
Caption: In the nicotine-treated group, 295 genes were significantly modulated (p < 0.05; Table **A1**)  Genes significantly expressed in nicotine-treated groupGene symbolABCD3ACAT2ACATE3ADCY8ADRA1BAGTALG2APCAPG4CAPOA1ARARAF1ARPC1AARPC1BASPAATF2ATP5LATP6V1A1B3GALT3BCL2BCL2L11BEGAINBRCA1CACNA1GCALCRCALCRLCALD1CALM2CALRCAMK1CATNA1CATNBCCNA2CCND3CCNE1CD3GCDC14BCDC25ACDC2ACDC42CDIPTCDKL2CDRT1CFLARCIAO1CLCN5CLNS1ACLSTN3COPS3COX6BCOX7BCOX7CCOX8BCREGCRSP2CRYZCSKCTCFCTNFCYP17A1CYP2F1CYP2R1DAB1DAXXDFFADIO2DNAJA4DNCIC2DOCK7DRAP1DRD4DRPLADSTNDUSP1EDG4EIF2BEIF2B5EIF4EBP1EPHA1FASNFGF13FGGFKRPFOSFOXO1FXC1GABARAPGABRA3GABRDGALGALNT10GEMIN5GLCCI1GLI1GLI3GLUD1GNA15GPAA1GRIK1GRM2GSPT1GSTM6GTF2H2GTF3C5GUK1H1F0HBAHBBHBG1HHLHIATL2HIS4HMGN1HRMT1L2HTR3AIDG3GIGF1RIGSF4AIKBKGIL6RIL6RAIL6STIL7RIMPA1ING4IRAK3ITGB1ITPKAITPR5JAK3KCMF1KCNB2KCNC2KCNK1KCNMA1KITLKPNB1LAG3LAMB2LAMC1LAMR1LIMK1LMO1LPLLRP1LRP4LTBP3MAFMAP2K5MAP3K7IP1MAP4K4MAPK14MAS1MATR3MCM5MEF2DMKLN1MLYCDMMEMRE11AMRPL39MRPS14MRPS17MRPS7MTCMTEFRMYO7ANCBP1NDUFA4NDUFV1NEU3NEUD4NFATC3NFE2L2NGFANGFRNINJ1NLK1NOL5NR2F1NRF1NRXN1NSG1NUCBNXPH4OGDHOGNPBX4PCP4PDLIM2PHYHIPPIGQPIK3CGPIR51PLA2G4APMP22POLE3PPIAPPM1LPPP1CAPPTPRDX6PRRX1PSCDBPPSMB4PSMD10PSMD14PSMD2PTHPTP4A2PTPRZ1RAB1RAB7RAB9RAD1RAD51RALARAPGEF3RASA2RBL1RIS2RISPRNF20RPL18RPL29RPL36RPS26RPS27LRPS6KA2RPS6KB1SCN11ASCO1SCUBE2SCYA20SDHBSDHCSECISBP2SERPINC1SFNSKILSLC18A2SLC29A1SLC2A14SLC2A4SLC35D2SLC35F5SLC5A3SLC6A4SLC8A2SMAD2SNCASOX6SPENSTAT5ASWAP70SYN2SYT2SYT7TAC2TBC1D17TBP1TCFEBTDGTFTFRTGFB2TGFBR2TNFRSF10BTRAF6TRGTRNT1TRP53TSGA13TUBB5UAP1UBE1XUBE2AUBE2G1UBQLN1UBQLN3UQCRFS1USP28VAMP3VCLVEGFAVGLL2VIL1WNT1XCL2XTP2YWHAHZAP70ZFP98ZNF189ZNF286
Genes (269): ABCD3, ACAT2, ADCY8, ADRA1B, AGT, ALG2, APC, APOA1, AR, ARAF, ARPC1A, ARPC1B, ASPA, ATF2, ATG4C, ATN1, ATP5MG, ATP6V1A, B3GALNT1, BCL2, BCL2L11, BEGAIN, BRCA1, CACNA1G, CADM1, CALCR, CALCRL, CALD1, CALM2, CALR, CAMK1, CCL20, CCNA2, CCND3, CCNE1, CD3G, CDC14B, CDC25A, CDC42, CDIPT, CDKL2, CDT1, CFLAR, CIAO1, CLCN5, CLNS1A, CLSTN3, COPS3, COX6B1, COX7B, COX7C, COXFA4, CREG1, CRYZ, CSK, CTCF, CYP17A1, CYP2F1, CYP2R1, CYTIP, DAB1, DAXX, DFFA, DIO2, DNAJA4, DOCK7, DPF1, DRAP1, DRD4, DSTN, DUSP1, EIF2B5, EIF4EBP1, EPHA1, FASN, FBXW10B, FGF13, FGG, FKRP, FOS, FOXO1, GABARAP, GABRA3, GABRD, GAL, GALNT10, GEMIN5, GLCCI1, GLI1, GLI3, GLUD1, GNA15, GPAA1, GRIK1, GRM2, GSPT1, GTF2H2, GTF3C5, GUK1, H1-0, HBB, HBG1, HMGN1, HTR3A, IGF1R, IKBKG, IL6R, IL6ST, IL7R, IMPA1, ING4, IRAK3, ITGB1, ITPKA, JAK3, KCMF1, KCNB2, KCNC2, KCNK1, KCNMA1, KPNB1, LAG3, LAMB2, LAMC1, LIMK1, LMO1, LPAR2, LPL, LRP1, LRP4, LTBP3, MAF, MAP2K5, MAP4K4, MAPK14, MAS1, MATR3, MCM5, MED14, MEF2D, MKLN1, MLYCD, MME, MRE11, MRPL39, MRPS14, MRPS17, MRPS7, MYO7A, MZF1, NCBP1, NDUFV1, NEK2, NEU3, NFATC3, NFE2L2, NGFR, NINJ1, NR2F1, NRF1, NRXN1, NSG1, NXPH4, OGDH, OGN, PBX4, PCP4, PDLIM2, PHYHIP, PIGQ, PIK3CG, PLA2G4A, PMP22, POLE3, PPIA, PPM1L, PPP1CA, PRDX6, PRMT1, PRRC2C, PRRX1, PSMB4, PSMD10, PSMD14, PSMD2, PTH, PTP4A2, PTPRZ1, RAB9A, RAD1, RAD51, RAD51AP1, RALA, RAPGEF3, RASA2, RBL1, RNF20, RPL18, RPL29, RPL36, RPS26, RPS27L, RPS6KA2, RPS6KB1, RPSA, SCN11A, SCN2A, SCO1, SCUBE2, SDHB, SDHC, SECISBP2, SERPINC1, SFN, SKIL, SLC18A2, SLC29A1, SLC2A14, SLC2A4, SLC35D2, SLC35F5, SLC5A3, SLC6A4, SLC8A2, SMAD2, SNCA, SOX6, SPEN, STAT5A, SWAP70, SYN2, SYT2, SYT7, TAB1, TAC1, TBC1D17, TDG, TF, TFEB, TFRC, TGFB2, TGFBR2, TIMM10B, TNFRSF10B, TP53, TRAF6, TRG, TRNT1, TSGA13, TUBB, UAP1, UBA1, UBE2A, UBE2G1, UBQLN1, UBQLN3, UQCRFS1, USP28, VAMP3, VCL, VEGFA, VGLL2, VIL1, WNT1, XCL2, YWHAH, ZAP70, ZNF189, ZNF286A
